Gene lists read by software from the paper's tables and supplementary files (Rummagene). Names were converted to human gene symbols, whatever the organism studied; row order is not kept.

Genes (16): HHIP MFHAS1 RPL23 BTC PABPC4 NR4A2 SFTPD ZKSCAN1 CHRM3 CITED2 MFAP2 TGFB2 PID1 AGER MED13L ZBTB38
Column: 12931_2022_Article_2013.nxml--Gene
Caption: We examined the differential expression of the nearest genes and all genes within **2**  COPD GWAS [1] genes in the overlapping differentially expressed gene groupsTGFB2ZKSCAN1PABPC4MFAP2ADAMTSL3*AGERPID1RPL23MFHAS1BTCCHRM3SFTPDMED13LNR4A2ZBTB38HHIPRIN3*CITED2

Genes (61): RUVBL1 BTC IREB2 UPF2 USB1 MFAP2 ZNF3 NR4A2 DENND6A SFTPD TMEM170A ZKSCAN1 PPP1R18 BCAR1 NPM1 SNRPD2 TOP2B KPNA5 RPL23 PIP4K2B ATP8B4 CHRM3 TTYH3 RIN3 PSMD3 ZBTB38 GSTCD FSTL4 CIMAP3 AKR1A1 IRF2BP1 ADAMTSL3 PXYLP1 FAM162B HAL SH3PXD2A ELL2 CHI3L2 GPR4 GNA12 PABPC4 AGER ZNRF1 TGFB2 SKIC3 BRAT1 HEYL MFHAS1 HHIP GPBP1L1 MYPOP C4B BMP8A ARF4 CCDC17 LAMTOR4 SIX5 MBOAT2 SH3GL3 SEC61A1 SESN1
Column: 12931_2022_2013_MOESM2_ESM.xlsx-Table_S4-Table_S4_COPD_GWAS_loci_genes_within_-_200kb_in_overlapping_differential_expression_genes
Caption: IPF and COPD, respectively, after accounting for multiple testing using 1% FDR (Additional file **2**)  Additional file 2. Supplementary tables. Table S1. IPF vs. control differential expression results. Table S2. COPD vs. control differential expression results. Table S3. Overlap genes from COPD and IPF vs. control differential expression. Table S4. COPD GWAS loci genes within ± 200 kb in overlapping differential expression genes. Table S5. IPF GWAS loci genes within ± 200 kb in overlapping differential expression genes. Table S6. Hallmark pathway enrichment. Table S7. COPDGene phase 2 RNASeq subject characteristics. Table S8. IPF study (Molyneaux et al.) subject characteristics. Table S9. GSVA score associations with outcomes in COPDGene

Genes (19): ELFN1 BAHD1 ZNF501 PLIN5 LAMTOR4 LPCAT1 PLIN3 PLIN4 TICAM1 EXOSC7 AKAP13 ZKSCAN1 LRG1 DPP9 SEMA6B DEPTOR ZNF3 KIAA1143 MYDGF
Column: 12931_2022_2013_MOESM2_ESM.xlsx-Table_S5-Table_S5_IPF_GWAS_loci_genes_within_-_200kb_in_overlapping_differential_expression_genes

Paper: PMC9026726
